Paper: PMC11106477
Source: Rummagene, which extracts columns of genes from supplementary tables. Genes are given as human symbols even where the study used another organism, and not in the table's order.

Column: Table_1.XLSX-ST7-Unnamed_8; Table_1.XLSX-ST21-Unnamed_1; Table_1.XLSX-ST23-Unnamed_1
Genes (503): PRKCB, UGCG, TYMS, HOXD11, AFDN, SERPINE2, PHC1, STXBP6, ARHGAP23, HELB, CD36, LPCAT3, IFITM2, PTGR3, NR5A2, PBX1, ARID2, CCBE1, STN1, ATXN1, DNM3, PDCD10, STAB2, EPC1, RBM27, FOXJ2, MYO5A, KAT2B, PHC2, KLF1, HELLS, GTF2IRD2, RSF1, VAC14, BMAL1, PXK, ING5, DDHD1, ANGPT1, NPRL3, DCAF5, RNPEPL1, MIA2, ZSCAN5A, ZFAT, GGT5, GC, PTEN, ARPC2, EXOSC9, CHD2, DRC12, NRG4, MECOM, STON2, NOSTRIN, GRK5, LRCH1, C10orf88, CDH1, RNF20, TENT5A, PACC1, NFE2, CHD7, NID1, MICAL2, FN1, SLC25A37, HMGB1, MDFIC, ZFPM2, EHD3, GAS6, TAL1, OXR1, TLK1, KLF12, ZBTB10, PDIA5, WNT7B, SEC14L5, ICOSLG, SAMD15, USP1, SPTA1, IPO8, UBXN2A, CCDC125, SOX6, DENND2D, POC1B, TMEM170B, TF, TOP1, PLEC, HEATR3, EGF, ERFE, SLC12A7, PACSIN2, NCLN, PEAR1, GSK3B, CD82, DNAH2, ZCCHC24, ELMO1, SMAD7, ZBTB2, CA1, PIK3C2A, DUSP14, ABL1, CC2D2A, SAV1, SPECC1, ZBTB20, APBB1IP, JMJD1C, AUH, TAOK3, ROCK2, SBF2, MOV10, ANKRD33B, SIAH1, MYO1D, NMU, GRTP1, SLC25A26, GMDS, LOC107986837, MAPK4, TXK, ZYX, LTBP1, MYO9A, CD200, CDK13, SLC31A2, PHF20, GPALPP1, RPRD1A, ETV1, CDCA7, ASB2, AIP, RASGRP4, PURB, SSBP2, UROC1, DENND4A, ZNF516, RNF150, TMCC3, MTDH, TCF12, FAM241A, GCSAML, MSI2, DDX60L, AFF1, NFATC1, ZMAT3, TUBB1, PPP6R3, FAM184B, EGLN1, LMBR1, COL4A1, PDGFRB, PLAGL1, EML6, KIF1B, PROX1, ZNF211, ATR, FCER1G, PIGL, LYRM1, XRN2, LVRN, RALB, CDC42BPA, CXXC5, ARK2N, CHSY1, LIN9, DOCK8, SEMA3D, TADA1, CAPZB, UGT8, CLCNKB, ACSL5, FMN1, CAMTA1, APOB, EXOC3L2, LPAR1, BAZ1A, DNAJC13, VPS13B, LCP2, ZDHHC5, ZBTB16, TBC1D4, FOCAD, EGFR, CHD9, CD46, SLC16A10, RSBN1L, XPO7, ITGAL, ZNF320, KLHL3, ST8SIA4, C2CD2, TJP2, FOXP1, BAZ2A, CACNA1C, IL16, SENP7, VCF1, FRMD4A, CCDC6, DSE, PLAUR, FBXO7, KLF5, ZNF638, SLC36A1, E2F2, DHRS12, NBN, GYG1, RUNX1, GALK2, TNS3, KPNA7, CEBPD, ATXN7L1, IQGAP2, CDKN1B, STRN, ZNF217, ZYG11A, EP400, PTTG1IP, RBPMS, DTHD1, CNIH3, SH3GL1, VSTM4, KDELR2, BNIP3L, CCDC175, CDKN2A, GALNT2, IRAK1BP1, TRAF3IP3, DNAJC5, SCML4, EPM2A, CMC1, MBD2, TTC31, CDC25B, TMC6, ARID5A, FAM53B, OTUD4, CSF3R, SLC35D2, OVOL2, FEM1B, CPA3, FAM114A2, PLD1, DLG5, ARHGEF12, PIK3R1, KALRN, WDR6, CSNK1G3, IL5RA, HDDC2, EXOC2, SLC2A1, TUT7, TRIM5, TENT5C, TEAD1, TPP2, PGBD2, CPED1, ABCC4, ASAP1, SHROOM3, IL7, PLEK, GDF2, TUBA1C, SLC25A24, ATG14, ZMYND8, PRODH, HMGA2, TAGLN2, ZDHHC14, PPM1H, LMCD1, FBXL17, GNA12, TRPS1, ANKRD28, MIPOL1, STXBP4, NCOA4, RIMKLB, CCL24, CD226, PRKCE, TMPRSS6, CLC, NFKBIA, ITPR1, IRAK2, TNFRSF13B, SOX5, GSTA1, SPIC, LRBA, CD33, LTO1, MAPK8IP1, THRB, PPP2R2D, SLFN14, FMN2, GMPR, ETS1, DOCK10, SLC40A1, EXOC3L4, SPHK1, TMEM121B, RMND5A, RP1, IGF1R, SLC39A12, LDLRAD3, CD28, KLRC1, GPRIN3, KHDRBS2, LCP1, SELL, SNX24, LYZ, SIDT1, PCGF5, PDXDC1, BCL11A, NIPSNAP2, BCL2, STX7, ENDOD1, TRIM49D1, CDIN1, FGGY, SIRPA, KLF7, STK17B, ATP7B, IRF8, UBE2W, BACH1, CTDSPL, NSD3, ISG20, ADGRV1, DEPTOR, CIT, MPO, WIPF1, ACKR2, CCDC69, SIM1, STRN3, NOL9, SETD2, SPPL2A, EXT1, TNFAIP8, LAPTM5, NLRP12, C2CD5, ANK1, SLC15A4, NCK2, SLC9D1, USP7, SSBP3, ZNF429, DIP2A, BBX, MACROH2A1, ADGRL4, PLEKHA2, ALPK2, MGAT4B, PPP1R21, DDO, TESK2, KDM6B, PIK3CB, SMIM1, ELOVL7, CREB5, SLC12A1, EIF4A3, GLRX3, PIM1, RHCE, KDM4C, FTCDNL1, CABLES1, NFS1, ESYT2, AGO2, ERF, SDCBP, NLRC5, TESC, NAV3, GALC, GLCCI1, COPS7A, BCL2A1, NT5DC2, EPB41L2, PCGF3, RNF115, S1PR4, MROH8, PICALM, NT5C2, CNOT1, NEK6, CMKLR1, P2RY2, PRUNE2, L3MBTL3, N4BP1, HK1, NATD1, SS18, TNPO1, RRBP1, C11orf65, MXI1, SLC24A3, PLCG2, ALDH6A1, TLE4, TFRC, THPO, LRMDA, NT5C3A, EDNRA, WIPI2, ABCB4, LARP4B, ICA1L, LPIN2, PDE10A, PDGFC, MRPL42, BCL11B, STMP1, HSF2, PTPA, DNAJC12, HYAL4, ABCC6, RCL1, STK38, CEBPE, GMPR2, RORA, ATP11A, MYCT1, FHIP1A, IKZF1, HIVEP3, SLC12A6, ARHGAP25, USP49, STXBP5

Column: Table_1.XLSX-ST8-Unnamed_8; Table_1.XLSX-ST22-Unnamed_1; Table_1.XLSX-ST24-Unnamed_1
Genes (498): SEC14L5, STON2, NEK6, VAC14, SLC35D1, CSF3R, GSTA1, ZNF320, CDCA7, UGCG, VSTM4, PROX1, BNIP3L, SSBP2, DCAF12, PHC1, ADGRL4, MSI2, CDH1, ABCB4, CCBE1, PACC1, SLC39A12, SCML4, SDCBP, FMN2, DNAJC13, PURB, PIK3R1, UBE2W, FOCAD, CAPZB, CMKLR1, PICALM, SS18, DLG5, TMC6, HK1, FAM241A, ZNF217, C2CD2, TMCC3, TRIM49D1, ARID5A, SOX5, MAPK4, TRPS1, CTDSPL, ZYX, DHRS12, ARHGEF3, JMJD1C, DENND2D, PTEN, RIMKLB, APOB, KHDRBS2, SERPINE2, DEPTOR, CNOT1, TJP2, PRKCE, CEBPD, ABL1, DIP2A, RSPO3, GPRIN3, ZNF429, STXBP6, KLRC1, ZDHHC5, ACSL5, SAV1, HYAL4, IQGAP2, ZMAT3, SLC40A1, ERF, USP1, C11orf65, MDFIC, KIF1B, PRODH, BBX, PBX1, RASGRP4, ALPK2, LAPTM5, IRAK1BP1, KLF1, ATP7B, MYO1D, NT5DC2, HOXD11, GTF2IRD2, EXOC2, STK17B, ESYT2, ATP11A, LRCH1, GLRX3, KLF5, EIF4A3, PIK3CB, ING5, ZDHHC14, SH3GL1, ACKR2, KLF7, DCAF5, NATD1, SENP7, EXOC3L2, CREB5, PXK, EPC1, GMPR, CDK6, SNX24, LCP2, SHROOM3, RPRD1A, PRKCB, TF, SLC25A24, DSE, PLAGL1, CXXC5, FN1, HDDC2, HELLS, LTBP1, ZSCAN5A, AGO2, IGF1R, IRF8, SLFN14, KLF12, ARHGEF12, GAS6, STX7, BCL11B, CPED1, DRC12, ASAP1, SLC36A1, POC1B, STAB2, SLC24A3, NLRP12, CCDC6, ATXN7L1, ARHGAP23, IL16, FAM114A2, SELL, FCER1G, NFE2, RBPMS, SMAD7, NFATC1, CDIN1, ITPR1, SLC2A1, ASB2, MPO, MIPOL1, ZYG11A, PTGR3, NFS1, UGT8, AIP, NAV3, PDGFRB, CHD9, KDM6B, ALDH6A1, LTO1, ZNF638, NT5C3A, NLRC5, SETD2, CDKN2A, PDE10A, THPO, RRBP1, RNF115, ANGPT1, MYO5A, MAPK8IP1, GYG1, CHD7, TAGLN2, IL7, GMPR2, TMEM121B, MYO9A, OSMR, TTC31, MECOM, DDX60L, NCK2, EXOC3L4, LRBA, SPECC1, LIN9, XRN2, ANKRD28, CDC42BPA, ZBTB2, FBXL17, APBB1IP, DNAH2, RSF1, FMN1, TADA1, RSBN1L, NPRL3, BAZ2A, TCF12, CD200, CABLES1, SLC12A1, BCL2, ENDOD1, ISG20, SLC31A2, KAT2B, CCDC69, NID1, SP140, STRN, SLC25A26, SLC4A1, STMP1, PPP1R21, TLE4, FRMD4A, RBM27, TXK, FEM1B, CDK13, MRPL42, XPO7, FTCDNL1, BCL11A, CD226, HELB, CD82, TESK2, PIGL, GLCCI1, SPPL2A, SIM1, LPIN2, FHIP1A, LCP1, CDC25B, VMP1, SIDT1, EGF, TESC, CD46, CHSY1, TNFAIP8, PHF20, CCDC125, SIAH1, NIPSNAP2, TLK1, ADGRV1, EGLN1, SIRPA, TFRC, NRG4, PEAR1, FGGY, GALNT2, CNIH3, TPP2, GGT5, USP7, TENT5A, RUNX1, ABCC4, ROCK2, DOCK8, SLC15A4, SAMD15, GPALPP1, RMND5A, RNPEPL1, LPAR1, ETV1, LMBR1, PTTG1IP, ST8SIA4, MACROH2A1, DENND4A, SLC12A7, STXBP4, ZBTB10, NMU, NBN, TYMS, DNAJC5, SPHK1, TRIM5, WIPF1, OVOL2, NR5A2, SSBP3, HMGA2, RNF20, LOC107986837, PCGF5, ANK1, CLC, RP1, CHD2, ATR, SLC25A37, NCLN, HMGB1, IPO8, RALB, CA1, PCGF3, DDO, AFF1, ARID2, STRN3, BAZ1A, LYZ, SMIM1, TAL1, CIT, CCDC175, CAMTA1, ZBTB16, WNT7B, SPIC, HIVEP3, HEATR3, NOL9, FAM53B, STN1, PLCG2, LMCD1, SLC9D1, PDGFC, PRUNE2, CACNA1C, RNF150, NCOA4, TUBB1, ETS1, GALK2, PIM1, ICA1L, NSD3, MYCT1, TAOK3, ZFPM2, PACSIN2, AFDN, NT5C2, ZFAT, OTUD4, EXOSC9, C2CD5, L3MBTL3, GCSAML, SBF2, PDIA5, MXI1, ATG14, CDKN1B, TENT5C, LARP4B, PLEC, GSK3B, CD36, CPA3, PLEK, KDM4C, SLC12A6, WDR6, IL5RA, IKZF1, FAM184B, PLD1, CMC1, SLC35D2, GC, RORA, HSF2, CD28, IRAK2, CLCNKB, TBC1D4, DTHD1, ZNF516, USP49, SPTA1, ELOVL7, GDF2, MROH8, CSNK1G3, PGBD2, MTDH, TNS3, C10orf88, FBXO7, ANKRD33B, ICOSLG, ERFE, NOSTRIN, TOP1, GRTP1, EML6, EDNRA, EPM2A, TUBA1C, PTPA, ZMYND8, TXNL4B, TMPRSS6, VPS13B, ELMO1, SOX6, UROC1, MIA2, EHD3, WIPI2, KALRN, BMAL1, TMEM170B, LPCAT3, S1PR4, DNAJC12, KLHL3, IFITM2, CCL24, ZCCHC24, ABCC6, COL4A1, FOXJ2, ARHGAP25, VCF1, LVRN, OXR1, COPS7A, PDCD10, MGAT4B, ARK2N, FOXP1, ATXN1, PPP6R3, DUSP14, MBD2, TUT7, CD33, ZBTB20, STK38, SEMA3D, EGFR, N4BP1, THRB, EPB41L2, TEAD1, EXT1, LYRM1, P2RY2, TRAF3IP3, LDLRAD3, CEBPE, PPP2R2D, GMDS, STXBP5, BCL2A1, RHCE, GRK5, MICAL2, PPM1H, BACH1, TNFRSF13B, CC2D2A, DOCK10, UBXN2A, PLEKHA2, E2F2, TNPO1, EP400, DNM3, LRMDA, DDHD1, ZNF211
